Paper: PMC8531280
Source: Rummagene, which extracts columns of genes from supplementary tables. Genes are given as human symbols even where the study used another organism, and not in the table's order.

Column: 41598_2021_Article_51.nxml--Gene_symbol
Caption: that were increased by cholesterol sulfate and decreased by cholesterol, or vice versa (Fig. **1**)  HaCat cells were treated with cholesterol (20 μg/mL) or cholesterol sulfate (20 μg/mL) for 24 hCholesterolYPEL3DOCK8ZNF428CSAG3COL9A2MIR1260BFOXO4ACOT1BPGMCOMMD6CXCL6LYRM4STRCP3H2-AS1PAPPASLC16A9ADAT3MIR648SRPXSTC2SCN9AABCA1
Genes (19): SLC16A9, ABCA1, COL9A2, ZNF428, DOCK8, STRC, STC2, SRPX, COMMD6, LYRM4, YPEL3, ADAT3, SCN9A, CXCL6, BPGM, CSAG3, ACOT1, PAPPA, FOXO4
